Paper: PMC12331926
Source: Rummagene, which extracts columns of genes from supplementary tables. Genes are given as human symbols even where the study used another organism, and not in the table's order.

Column: 41419_2025_7889_MOESM5_ESM.docx-0-Primer_names
Genes (5): FGD4, GAPDH, SNTB1, YTHDF1, ZC3H13

Column: 41419_2025_7889_MOESM5_ESM.docx-1-Antigens
Genes (7): FGD4, IGF2BP1, IGF2BP2, SNTB1, YTHDC2, YTHDF1, ZC3H13
